Paper: PMC11442120
Gene lists read by software from the paper's tables and supplementary files (Rummagene). Names were converted to human gene symbols, whatever the organism studied; row order is not kept.

Column: NIHMS2017702-supplement-Supplement.docx-0-Antigen
Genes (14): ANPEP, CCR3, CD34, CD38, CD44, CD9, ICAM1, IL5RA, ITGA6, ITGB1, KIT, PTPRC, SELL, SELPLG
